Paper: PMC8616647
Gene lists read by software from the paper's tables and supplementary files (Rummagene). Names were converted to human gene symbols, whatever the organism studied; row order is not kept.

Column: JHE2021-8161701.nxml--mRNA
Caption: out. Cytoscape software was used to visualize the miRNA-mRNA regulatory network (Figure 6 and **Table 1**)  |miRNA-mRNA regulatory relationshipsTGFBR3GALCELF4GJA1DLC1JARID2TGFBR2CAMSAP2QKIDLG5ROBO1ACTN4ITGB8SERINC5ANKRD28ERGNEDD9PHACTR2CTNNBIP1PODXLF3TBXA2RZEB1VEGFAZFPM2RECKSOX4
Genes (27): JARID2 GALC SERINC5 DLC1 DLG5 ZEB1 ROBO1 ANKRD28 CAMSAP2 F3 ITGB8 TGFBR2 CTNNBIP1 GJA1 RECK NEDD9 TGFBR3 QKI ACTN4 VEGFA PODXL ELF4 SOX4 ZFPM2 ERG PHACTR2 TBXA2R
